Paper: PMC5086358
Gene lists read by software from the paper's tables and supplementary files (Rummagene). Names were converted to human gene symbols, whatever the organism studied; row order is not kept.

Column: IJBC2016-2469523.nxml--Gene
Caption: the pathogenicity of the variant in relation to a disease phenotype (Figure 1 and **Table 2**)  Experimental structures of genes linked to breast cancer∗ATMBARD1BRCA1BRCA2BRIP1CDH1CHEK2MRE11AMUTYHNBNNF1PALB2PTENRAD50RAD51CRAD51DTP53
Genes (17): BRCA1, RAD51C, MRE11, RAD51D, BRCA2, CDH1, ATM, PTEN, BRIP1, NBN, PALB2, RAD50, BARD1, NF1, CHEK2, TP53, MUTYH
